Paper: PMC10104878 (part 62 of 99)
Source: Rummagene, which extracts columns of genes from supplementary tables. Genes are given as human symbols even where the study used another organism, and not in the table's order.

Column: 41419_2023_5788_MOESM3_ESM.txt--Unnamed_345
Caption: on five independent GBM expression datasets for all the human TFs [33] (Supplementary Table **S2**)  Supplementary Table S2
Genes (361): DDX27 USP15 DROSHA SELENOT HOMER2 EAPP PLXNB2 ZNF680 PGLYRP4 NWD2 BSND R3HCC1L PCGF2 FGF6 SPACA1 BAG3 INHA P2RY11 UBXN4 C6orf62 WDTC1 MIXL1 KDM6A DNAH8 MAN2B2 TTC22 AP1S1 KRT9 CDKL3 SLC6A17 ZDHHC19 L3MBTL1 BUB1 KAT8 MEGF10 GRIA4 LTB GNAI3 NDC80 ATP6V0A1 LRRC15 RSL1D1 NAP1L3 CSMD1 RXRB PAX1 PPP1R16A IZUMO2 DAB2IP CRACDL TSKS H1-7 WFDC10A CCDC70 RRP8 YBX2 LIM2 ZNF589 ADCY9 DOP1A CCNP CHAF1B PARD6A MPHOSPH10 SOX7 NVL APOA1 LIMS1 RPP25 HOXD13 IL9 ZNF710 CADM4 ZNF787 PRPF3 RET TAGLN2 CCNF GRAP2 TPGS1 TRPV4 DNAJB5 BFSP1 TOX4 SEMA3C CPN2 BYSL SPPL2A VPS54 GIGYF2 SIRT7 TFPI SUPT20H ERAP1 GTPBP10 PPP1R2C LAMA3 SLC10A1 BEX1 CIROZ ADAP2 RRAGC DLL1 C10orf95 GAK KLK4 RGCC NPAS1 GRM8 RHOT2 BCAR1 CARD14 GCM1 SHANK3 FEM1C PCSK6 TIPIN KCNV2 RTL9 GRN FOXA2 FOSL2 ADM2 PAX3 RAB15 FLI1 LGI4 TRIM10 MBD5 FBXL19 HIP1 PTK6 BIK APOC4 OSMR SHROOM4 FASTKD4 ADAM12 LENEP TG CLEC4G CPAP UPB1 RBM15 KDM7A KRT4 NECAB2 FPR3 DHDDS CABP4 CGA GRIN3A NADK PRKACA SIK2 GTF2H5 ZNF107 GNPTAB DMRT2 PYY RPA2 GIGYF1 EPS8L1 ASTE1 C2CD4B VSIG4 ZNF3 PRDX6 FNBP1L MTNAP1 GPX8 GIPR FEZ2 PIM1 PTPRZ1 KLF12 MAPK9 OPALIN MYADM PPFIA1 PTPN7 MMP16 PANX2 SERP2 VAMP4 PDGFB BMP3 PDXP ATP12A MAPK15 P2RX6 NPEPL1 TOR1B NECTIN1 CORO1B CCR8 RDH5 SMARCD2 SLC22A8 FGF3 TMT1B BPGM TEX28 RBPJ PAPOLB CDC7 CASP14 KRTAP11-1 PXN SPATA32 MALT1 MAP3K10 PGBDF SLC26A1 CALML6 PRX TNNI2 SLC27A2 CWF19L1 RPLP1 TMEM125 SCN3A PML TTLL10 RBCK1 ZYX PPP1R3E MAT1A DAB1 NSUN7 TMPO BNIP2 CLIC5 GK2 CLDN4 GBX2 PCDHGA3 ALG3 CELA2B KDM4B TLR1 BUD31 ARHGEF17 SLC6A3 MYO1H LUZP1 NR6A1 ITGB1BP2 LRRTM2 MRFAP1L1 DIRAS1 TNFRSF10B SMARCA1 SMARCC1 TTPAL KIRREL1 SDC2 BPIFB2 CYP2D6 PDLIM4 TEX29 B3GNT6 NPTXR HES1 IL17A TRMT2A RNFT2 SLC25A27 MRPS12 LY6G6C TMEM63A CBARP GJC2 ADPGK GABRR2 RAB20 LUC7L2 NPHS2 STAB1 DCTN1 PTTG1IP RNGTT LTK TSNARE1 MED15 ARMH3 IL22RA1 PHACTR1 PRSS21 ZNF563 TMEM132C GPR107 SUMO1 MOGS ENOPH1 TGFBR2 BARX2 PNPT1 ARHGEF7 NPHP4 TNNI3 MLANA DNAAF5 CASQ2 KRT32 MPP1 GZMB PLEKHN1 LSS MAP4K2 RTCA KPNB1 COMTD1 PDZD4 ZNF529 ANGEL2 CEACAM1 AKAP6 PGC FZD8 TAS2R1 CALU LAMTOR3 WDR59 ZKSCAN1 C14orf93 FUCA1 REST STC2 DNAJB6 PEX5L DDX1 ZNF682 FGF10 PARP11 MYH10 DST FAM151A CBLN1 CDK14 LRRC45 PIP5K1A CRYGA NR2F6 CIAO1 EXOSC3 VCF1 SMG5 EDAR NPAT CASKIN2 CAMK1D TNPO2 PPP2R2D OR2C1 NOP16 PLA2G6 DISC1 C5orf15 NUDT1 PRKACG

Column: 41419_2023_5788_MOESM3_ESM.txt--Unnamed_346
Caption: on five independent GBM expression datasets for all the human TFs [33] (Supplementary Table **S2**)  Supplementary Table S2
Genes (353): EDRF1 TKTL1 CPZ PRSS2 B4GALT4 DPYSL4 ANKRD13C SLC5A6 CASK PCF11 PRL ZBED5 SYNC C17orf100 TSPYL6 SERPINF1 ATP2A2 SFT2D3 NAT8 GPR84 ATF2 RAD52 TMEM43 PCK2 SENP3 FUT7 KRTAP4-6 YTHDF2 PTPRCAP RANBP17 FMNL1 FRAT1 KCNK1 QNG1 SLC46A3 EXOC7 MREG RPN2 ACADVL ACTL6A ARHGAP1 CLDN19 ALPP FCGR2A NTRK3 FSCN3 SRP72 SAT1 MESP2 ARL15 LAPTM5 PQBP1 CKS2 FZD1 KMT5C L3MBTL1 TMPRSS2 F12 RDH16 KRT40 JADE1 C1QC CDYL PRPF38A MTREX PAEP FN3K SCAMP5 KRT5 PPP1R3A NUTM1 C2orf15 DNAI4 KHSRP DYRK1A PAGE1 RANBP10 LIN7C FBXL18 NELFA ZNF556 MUC5AC ZFHX2 AQP6 CYP2E1 ATP5PO COA5 EPN3 TNFRSF13C ZBTB41 PPM1D ZKSCAN7 BYSL IQCF1 CELA3A RPS6KA5 UCK2 KLK11 YEATS2 PPP1R8 BAZ2A TCF3 IFNAR2 NDST3 PIEZO1 AMMECR1L GTPBP1 ILRUN LCN8 ARMCX4 RBBP8NL BRCA2 ARK2C ESRP2 CD53 PCARE RUNX3 PAPOLA LARGE2 FLOT2 HOXA11 TGFB1 C14orf180 CASKIN2 GARIN4 PTK6 CEACAM19 AGTRAP KHDRBS2 MINPP1 SREK1 FAF2 FLNA NEK6 ATP13A2 PIGO NF2 PDLIM7 ALDOB RPAP3 DDX24 TP73 RGS18 RPL27A STXBP6 B3GNT8 TOP1 NPR3 PAGE4 MIP SLC27A2 GFOD2 NGF ARHGEF26 MYH10 RCVRN GBP1 BIRC2 PDX1 ELMO2 PER1 ADAM28 ERI2 TGIF1 INTS12 CDH8 CPEB3 SLC5A2 TXN2 C1orf159 UBAP2L ZNF619 PANX1 FAM170B FGFR4 SLC12A6 LGSN ZNF586 CFAP20 FCER2 POR PRKN ADGRG1 JAK3 CEP104 AGA UCP1 RBM12B ARFGEF1 CPSF3 KANK3 POLDIP3 GRIN2A APH1B CEACAM1 TTLL4 APRT KLHL11 LY9 GATA4 DMP1 TTK FBXW2 GPR68 RAP1GAP NLRP12 MTMR1 WDR74 LDAF1 JPH3 SOAT1 ASIP IBSP SLC18A2 TRIP13 ELF3 INSL3 WFS1 USHBP1 PARPBP NOXRED1 APOBR DSC1 OR2F2 INSL4 SYNGR1 PRKG2 KLC4 DDO G3BP2 TM2D1 PHYHIPL FN3KRP AVPR2 UPK1B MPIG6B ACSF3 DPM2 RAB6B CIB2 RALGPS1 ACP3 MSRB3 MPZL1 MTMR10 RTN4RL1 TSACC SLC25A20 ATP2A3 BIK FKBP6 FGF6 IKBKE MTRFR ERLIN1 FAM47B PIK3R5 MAPK10 CLDN7 PPARA IL17F MACO1 KRAS KLK1 BUB1 MAP3K10 PGPEP1 CCDC85B ATG10 IGFBP5 SLC7A1 RAB3GAP1 CRTC1 ANO9 CASKIN1 C8orf74 TONSL TGM6 SYT1 LY6D VGLL1 MTMR4 PTPN14 DIP2B ENTPD2 PRLR ALDH1A2 ADCY9 VCX2 COL18A1 PRRX2 PROCA1 TCL1A MRPS12 POLR2F TRPC7 ASCC3 NRP2 PHEX NMUR2 DAO ERP44 KLF6 MNMIP1 LUZP4 DTYMK TTLL3 ZNF257 CISD1 ODF2 IL2RA CAMTA1 TMEM95 FASTKD4 CDKL1 PRSS50 B3GAT3 NEU1 XRRA1 VCF2 PHLDA2 EPS8L1 ATP6V1G2 GUCY2D ZNF649 MMD2 ATRX OR2F1 SLC35A2 DTNB KRT4 KDM3A CAPZA2 ZNF821 RPS6KB2 SLC6A5 TPSAB1 MEF2B TAFA1 RAB25 ICE2 FUT4 DDX11 PLCH1 JSRP1 GRIN2B CNOT12 SNX16 ANKMY1 GRIN3B CCDC3 FBXO5 STK33

Column: 41419_2023_5788_MOESM3_ESM.txt--Unnamed_347
Caption: on five independent GBM expression datasets for all the human TFs [33] (Supplementary Table **S2**)  Supplementary Table S2
Genes (363): TCEAL1 TRPM8 MAPKAPK3 BEX1 CORO1B SMC2 ZBTB7A ERCC6 NLK RAC2 GTPBP2 LIX1 MMP25 OPRM1 APOBEC3D PAQR3 ARHGAP19 PSRC1 TOMM20 PTGES2 SMPD3 HMG20B KCNQ2 ACTR3B CASKIN1 RABGAP1L DNAJB12 SPDEF OR1I1 DAB1 MACF1 TWSG1 CLP1 SUV39H2 HPX TMEM184A NOL8 UBE2G2 HES6 SSTR1 SH2D1A TMEM128 UBE2G1 WDTC1 PGGHG ASB13 TAP2 SERF2 HNRNPR RAB2A SERPINB13 SCARA5 ADA2 TMEM139 CPT2 SLC25A44 CABP5 IL1RAP AGAP2 ANXA10 CHRNE TSN PLEKHN1 ARK2C SLC27A2 NUP43 SLC6A2 ENPP7 PNPLA2 S100A4 TLCD3A TIMELESS EPN3 FAM117B CDCA8 CBFA2T2 SLC35D1 SAMD4B PGM5 IFNW1 KLF12 DEFB132 SEC62 ENAH ULK2 OSBP NLGN2 KLHL8 ERLIN2 ANKLE2 PRRX2 FKBP15 FXYD5 CD8B NXPH3 MYL4 SYDE1 ADAM22 TEX13B CLASP2 FAF2 BUB3 PWWP2B MMP17 CRYBB2 LAD1 EPC2 ALS2CL RSPH6A ZNF77 SH3GL2 CDC14B FAM111A SNORC DYM PGLYRP4 RCN3 SDR39U1 ASF1A TMEM222 MUSK SSTR3 TACR1 CDK15 FGB FBXO44 MAGEA4 CT83 FSTL4 MYOF TAF1L TEX28 CACNA2D2 ZGPAT WASHC4 ZNF747 RECK IPO13 LRRFIP2 IQSEC2 TRIM21 JADE2 ZNF384 RNF150 ZIC1 HAAO KSR1 IL4 MRFAP1 SPRTN GTPBP1 CTTNBP2NL RIOK2 FGG KCTD16 SSNA1 XK FYB1 GLYAT KCNS1 PUM1 CD163 GADD45GIP1 PCGF2 UBAP2 MYEF2 MAPK4 SACK1C BSN PEX1 WDR46 RUFY2 KCNA1 HSPA13 MKNK1 SETDB1 GPSM3 NRIP2 TAF15 GCNT4 OXTR FZD7 PIGF CTRB2 TMF1 PYY C1R SRPX2 RAB28 LIN28A SHC1 BPIFB6 MTMR11 RPL38 SYP FCER2 SORBS1 SRSF6 MKRN3 CYP4F8 UBTD1 SIAH1 TSSK1B HOXB7 FPGS NECTIN2 PADI3 GTSF1L FNDC9 ELOC SAP30 FZD10 GTF3C2 MBD3L1 PREX2 TNFRSF11A R3HDM2 ITPK1 KIAA1614 CEACAM1 LRCH2 UMOD GARIN4 IL2RG DDX18 SNIP1 CASP1 PAOX GCM1 MTMR9 MAPK3 DPPA5 EXOC3L4 CASC3 MADD COL6A2 TTC38 CPA1 YBX2 EFHD2 GGPS1 PAGE1 S100PBP ZBTB44 IPO8 CTSD NDUFS1 THBS1 EML2 THSD7A DBH MDFIC C14orf180 EFNA2 PER2 PRLH CDHR5 ISG20L2 CCDC120 FANCD2 GLYCTK MPL SIRT4 STRN3 TLR6 GYPE KLK10 ANAPC13 BPGM BCAM GTF2F2 SLC37A4 SPRN TMEM109 CCDC9 ENTPD2 AGFG2 EPB42 KLK13 ZNF285 MXD3 MTMR3 YIPF5 H2AX TK1 UPK1A PFKL TSSK2 TCF3 SMAD6 CUL7 GRIN3A APLN ZNF277 HES2 AP4M1 NPC1L1 DRAM1 INTS7 MCF2L KRTAP2-1 TDRKH DNAAF1 RAD51D NPVF RIMS3 ISLR2 PRR30 FETUB RBL2 ZNF117 TCP1 BACH2 TSPO MST1R PVR PSTPIP1 SRRM2 MUL1 SLC1A5 NXPE4 IVL FAS KDM4D MCOLN2 SOD2 SSX2IP P2RY2 EIF2S3 NUDT10 SNX2 RREB1 OR2J3 OMG ADAMTS15 TIGD5 ILRUN SESN2 RGMB TGM3 CLEC3A GYPB TSNARE1 FRMPD1 EBF4 NFIB NRG2 PARVB SNX29 SLC7A4 ZSWIM9 KNDC1 SASH3 CCR3 LRRC45 PDX1 ZSCAN32 MYCBP MED14 SMARCE1 HAUS8 TIMM50 RBM39

Column: 41419_2023_5788_MOESM3_ESM.txt--Unnamed_348
Caption: on five independent GBM expression datasets for all the human TFs [33] (Supplementary Table **S2**)  Supplementary Table S2
Genes (351): ISM2 PPP4R3B SHC2 WFDC5 SERPINH1 CAMP DRD2 TM6SF1 AP3D1 KLHL21 PLEKHA5 SNRPF HDAC6 SUN5 SLC35F6 COL11A2 N4BP2 KCNMB2 ACRV1 SPP1 PPP1R37 CREB1 MYH8 CRAMP1 CIB2 MFSD6 FUS CD79B L3MBTL1 RIMS2 SGF29 TCF21 UTF1 MAPK8IP3 PHF7 CCT8 ORAI3 SAMD1 MS4A8 PRL S100A11 NDN USP1 GNRHR OGFR HRC JDP2 EAF1 CHST4 UNC93B1 CCN5 RALGPS1 P4HA1 PDILT GRIP2 SLC24A1 C8orf74 SACM1L CIAPIN1 KLK1 SLC22A13 OR5P2 MAGOHB SLC39A7 SERTAD1 KANSL1L HELZ2 CHL1 C3 RHOT1 ZFP90 NR1H4 ALKBH5 RPL3L ZNF713 BRWD1 IRF2BPL SRP72 ZNF783 TCL1A DAXX SNRNP27 SIN3A CREB3L3 GDF5 SSBP3 DNMT3L TXNL4B RNF220 PANK4 GNAT2 ZNF273 GAB4 KIR2DL1 ITCH CFAP74 CCL1 TBC1D14 CHD5 SPHK1 RNF167 TRIM31 XPO7 DOHH WNT11 SP100 KYNU ADAP2 SPIN2A PTX3 CHRNA2 PDYN ZC3H7B AQP6 ABCB5 AURKA MMUT NMNAT1 TBC1D10A ZNF644 C11orf42 PANK3 PDC GJC2 PTN FAM9B FRMPD1 SELENON ITGA2B ZBTB47 KRT25 ZNF287 TNS4 PLAUR MAP9 ITGA9 MTHFR PCDH15 TCF3 PTCD1 KLC1 SPMAP2 CPNE6 ADAT3 TMEM40 STXBP6 ASB16 TTC22 CYP17A1 TRIM24 INTS4 PRKG2 SPNS3 RNF144B SASH3 DDC GTSF1L LST1 PABPC3 KDELR1 MED14 DNAH3 CD1D PRKACG PTCH2 KIF17 REM1 STUM SALL3 LYZL6 CCDC184 ZC3H14 MAT1A PRKCZ HGD MACROH2A2 SLC25A11 RRP1B SLC1A6 MYO3A MTURN BNC2 AMER3 HIBCH HEYL RNASET2 HCN3 ETV5 BCKDHA DCHS2 RIT1 PITPNM1 OR7A10 RFLNA TTC28 TPST1 ZFHX3 FUT1 GALNT10 MAP3K9 PEX6 AGMAT AHNAK ZDHHC11 TOPORS IGFALS BRS3 NEMP1 FSTL3 STAG2 HABP4 NKAIN3 PLEKHA6 PIK3C2A EREG UBA52 LIMCH1 PREX2 KLK12 SART3 AP5Z1 ITGB1 KRT33A MCOLN2 SOD3 ENG SMAD9 C1orf198 WDR75 CYLD UBE3A GCNT3 CEP192 TXNDC5 HS3ST1 KCNA1 FADS1 NICOL1 TM4SF4 ICMT ADAMTSL5 FMOD F5 PRTFDC1 PAPPA2 CENPA TSPAN4 OLAH DMRTB1 VAMP5 SUGP2 ACVR2A SPATA16 MAPK8IP2 ERBB3 PDE2A LRCH4 SNRPD1 TTN PRP4K EI24 CBLN1 SLC38A12 TTC31 PRND HSD3B1 GNB4 KIZ PTGER4 DNAJC6 PTGES KCTD3 PRRC2A ARRB1 SLURP1 SLC35A2 PCDHA10 R3HDM1 AGAP3 DYRK3 DBF4 PRRX2 LTB4R PCF11 LMTK1 BOLL PGLYRP4 BAHCC1 IL12RB1 RAI1 TNNC2 SPP2 ZNF250 SCAPER ALG9 MARS2 CDIP1 LAD1 TIMM29 ADAMTS15 VCX2 ADH6 GPR137C EXOC6 FZD5 OR2S2 ABHD17B PWP2 GTF3C2 CACNA1S RAB5A CELF3 RUNX1 NEK6 TLR2 BTRC ATP4A MMP26 PPP2R1B AMN CCNB1 CTAG2 INTS2 SLC12A7 SRC FSCN3 KATNAL2 TNS2 TOMM70 DOCK4 IER3IP1 MAPKAPK2 DBT SNCAIP PAPPA CTRC LDLRAD4 SIGLEC15 MYOC MYH13 PRSS1 PIM2 SPN DNAJC22 DOCK7 CAPZB PIN1 IFI6 ZFP42 SKIC3 SPOP

Column: 41419_2023_5788_MOESM3_ESM.txt--Unnamed_349
Caption: on five independent GBM expression datasets for all the human TFs [33] (Supplementary Table **S2**)  Supplementary Table S2
Genes (352): TGFBI KLHL27 MRPS15 PTPA RAB33A CEP290 ATP6V1B2 MCMBP PASD1 MGAT5 NIPAL4 ELOA2 KHNYN TMEM184A IFRD1 SLC5A5 C8A SPRR1B TLR2 GPAA1 NFIB WLS ANXA2 GBF1 NFYB MAB21L3 TRIM21 FBXL8 ECH1 ADAD2 ZBTB17 CGGBP1 HNRNPU ANO6 MFAP3 RNF144B ARHGAP30 SMAD3 ZC3H12A KRTAP4-12 TMPRSS15 TSSK6 E2F6 LBH DR1 PRDM10 GPR135 TSC22D2 CAV1 CYP20A1 RING1 PRKCA OVCH1 DSTYK BTN3A1 PI4KB PRKD1 LIMS2 KRT3 LRRC14 SLC22A17 GSC2 VPS18 ZNF280D OR7C1 NEK4 BIRC5 SLC7A7 DNAJC11 UBAP2 C6orf163 PRDM5 GCC1 ZNF408 EPHB1 DARS1 KIR2DS1 CAMTA1 ITGB1BP2 P4HB NR1I2 CBX2 EPOR NEBL TNR AIP TTC39A GDF3 ACSS3 DPYD KLK13 RPRML TRO COQ10A TMEM171 TEX261 C22orf31 LUC7L3 SLC24A1 DOK3 ZBTB32 S100A16 CEP89 UPK3A MKS1 DNASE1L2 KHK APBA3 ERCC4 TNK2 SLC25A2 ERICH5 HGFAC PTH2R ELF3 CR1 ANKRD1 SURF1 DSCAML1 PRMT7 SMCHD1 DDX21 PROS1 DPP9 MAN2A1 NAB1 TOP2A SPDEF PADI3 TRIP6 MAN1B1 CADM4 PYGL SLC6A4 ACSBG1 PCGF1 RHBG KCND3 TMT1A SNTB2 FBXW10B RAB5A ISG20L2 ABCB9 NBN ZNF671 TMEM255B ADRA1A VCF1 MATR3 CASKIN1 CHRM4 ADAMTS13 WIPI1 MAP3K10 C3AR1 ARHGAP33 PRTN3 ARHGDIG TOPBP1 PLD1 PKD1 TET3 PLPP3 SORL1 GATA1 HRH3 PPP1R12B SENP1 EFNA5 TSGA13 SLC2A4 ZMYM1 SBSN ING4 PCNX4 BRD9 VASN CLMB DCSTAMP CDC14A CDK3 KCNA2 AKAP7 TTC4 MEX3A ZNF43 TSSK3 SENP7 TTC14 FTHL17 SEMA6D SMAD2 LRRFIP1 CASP4 TBCA RO60 SYT13 DISP3 FUT3 DNAJC6 TCAP STYK1 STON1 TBC1D25 SPAG8 CCL17 LAG3 TMEM51 N4BP2L1 CEP192 HMGCS2 CLIP3 HCN3 PTGIR WNT10B PCDHA5 H2AC17 PHF8 FLT3 SPOCD1 CCDC9 KLHL20 ZNF771 JAK3 BSND SRC MAP2K3 MAP3K11 DHRS7C LYVE1 CEP78 BAZ1A FAAH KCNA1 FSTL4 NOAZFP CALCOCO1 SP3 STAT5A EIF4E2 PKD2L1 CCNJ MDH1 BMI1 ALPI SOX10 SMCR8 SHC1 CALB2 MS4A6E TP53I3 PARVG DICER1 MAP2K7 ADH6 GRIP1 ACVR1B TM4SF5 FABP2 CA11 KIAA1586 FAM167B NRXN3 FAM9B GNAT3 INSYN2A OR4D2 RBM23 UBA6 FSCB CHST5 PGLYRP4 GBX2 CCBE1 PDLIM4 ZNF598 ABCD1 ZNF551 PATZ1 HCRTR2 SYNGAP1 GP2 LAMC2 ZNF75D GIMAP5 H3C11 ALDH4A1 NFKB2 MAT1A SMPD3 SS18 CLASRP EWSR1 INSRR DELE1 AQR CNOT4 RFXAP AQP2 NUDT22 GDF9 TUBB4B CASP3 UBOX5 ADRB3 MLH1 AHCYL2 ABCF1 STK32B CCDC82 PAH NME3 YWHAB EHD4 PLCL2 RPL10 MPHOSPH8 GLB1L IVD PAK3 MRAP SERPINA12 ZNF763 NUAK1 MYO3A PAX7 PDE6D ESR1 KIAA0232 SLC68A1 CTSG DEGS1 PAGE4 FOXD1 SCG3 SEC62 DDC AK2 TMPRSS6 PDIA2 ZFP41 CFAP47 HEATR6 CARMIL2 RECK C4orf17 LPA BCL7C CHEK2 WBP11 ZFYVE27

Column: 41419_2023_5788_MOESM3_ESM.txt--Unnamed_350
Caption: on five independent GBM expression datasets for all the human TFs [33] (Supplementary Table **S2**)  Supplementary Table S2
Genes (352): PABPC1 WNT5B TMEM98 PSCA GTF3C3 DEFB118 TYROBP PERM1 TMX1 G0S2 GSK3A DNAAF6 UCKL1 CHRM5 DNASE1L3 ADAM9 KCTD16 SPATA16 DEFA4 SPATA32 KALRN MS4A12 DOK4 THBD CCR3 SLC25A1 ATP5MJ DHFR WDR48 BECN1 DRD2 PRIM2 ZNF560 KATNA1 RAB38 TRAPPC14 CTNS SCARF2 AURKA CCL21 DRAM1 GALNT2 HTATSF1 MTIF2 PROS1 FN1 ELMO3 SYNPO2L C6 AGER CEP57 ABCC2 GNLY TGM1 LIPF PFDN2 PTCRA HHATL CARD19 KLK1 COL14A1 TMCO4 TEDC1 SLC30A3 TNXB CBX6 CGA INTS1 TASOR2 CADM3 PAPPA IL22 SLC4A1 ASIP SPRR2G BRD9 BBS10 MBD3 SLC16A3 KIF18A BMS1 SOX8 GBX1 FAM178B RHBDF2 SERTM1 NSD2 LDLR ZNF827 MARVELD1 PDK1 RIPK4 MIS18A MTMR9 PKLR TADA2B USP3 ZNF45 NPAS3 H1-5 RAB24 P3H1 CACNB2 RIPK1 CDKL1 CDKL3 TAF8 SNCA DDX6 KCNA5 POT1 RUNX1 PCYT1B IL15RA RAB35 SSTR3 MAPK8 FXYD3 MYH10 DCAF8 LRTM1 KLHL1 PDCD1LG2 ARSJ CNGB1 MACF1 DNM2 GPR153 PPP1R1A TMPRSS2 RNF2 NFKBIL1 REN P2RX2 MAPRE3 ZBTB44 OGT ACTL7B PPP5C TIMM29 SAP30 OR10H2 AHNAK2 MYEF2 EIF3M TEKT5 PRX ESR2 POFUT2 MAS1 MAP4 SV2B TACSTD2 ETHE1 PKD1 FGF21 TRIOBP KCNE1 GOLGA8A STMN3 DCHS1 HEATR1 TIPE2 VAC14 MAFG ELL SLC30A2 PHLPP1 NR6A1 KRT3 CAPN10 ANGPTL7 SLC1A7 C8orf74 LECT2 C7orf33 CD4 ZNF184 WNK1 CAMKK1 DCAF17 LONP1 MAGEB3 PNMA3 ITGAD DPYS SGSM2 CCDC22 ZIC5 CCNP RCBTB2 SH3BP1 ZRANB1 PCF11 ASCL3 GJC2 N4BP2L1 NFIB KCNC3 LCP2 ANKLE2 NFAM1 PLEKHG5 KANSL2 TMEM117 TSTD2 MYC LPA SERPINI1 KYAT1 SEC22B SHOX2 ARHGEF15 CYP4F8 PRMT8 F11 VDR RAB27B TMEM174 OVOL1 CNR2 PRRG3 PRKRA AMER3 GDNF S100PBP MB EXOG ME1 ZNF821 LAMA4 H4C1 TJP3 FAM131A LRSAM1 TNFSF12 LRRN2 SLC25A42 TIA1 SOX1 LYZL4 IGLON5 SOX11 SEC24A RPS17 GPR162 ACBD5 PCDHGA3 ELAPOR2 TGFB2 PDE6A LHB TCF3 STK11 SPN SASH3 FOXE1 SLC8A2 P2RX6 ZNF326 DOC2B APOBEC3B PRF1 FTCD CTLA4 KLK2 MLH3 PITPNM3 RSBN1 PSG6 MTMR2 NMT2 TRAPPC1 INTS2 IL1RN PI4KA PAX8 HSD17B2 TRPV4 C2CD5 SS18 C14orf132 SEC63 OTUD4 ZC4H2 LIMD2 EEA1 PUM2 SPPL2C P2RY11 FYCO1 SPDEF EIF3I CCKAR USP29 UBE2G1 ATAD5 RNASE4 FAF2 NELFA GRP TRIM7 TMSB10 ZNF75A NEMF TAGLN3 TNFRSF9 RIOX2 NFKB1 IL10RB ILF3 DYRK1A TRIM47 FAM174B EML3 LTB4R2 KCNH1 SPTBN4 BIRC6 ACTMAP ARHGEF10L FBXL8 SOCS1 MTMR10 ULBP2 ASGR2 FAM13C TGFBR1 KAT6A LARP4B ATP8B2 AVPR2 VGLL2 SYT15 SMPD3 PDP2 PFKFB1 SH3GL1 TNPO2 FAS SNRPD1 ATF2 STT3A HSP90B1 NRP1 ETV6 PTGER3 SEMA4G KIF17 TNFAIP8 POU2AF2 ATAT1

Column: 41419_2023_5788_MOESM3_ESM.txt--Unnamed_351
Caption: on five independent GBM expression datasets for all the human TFs [33] (Supplementary Table **S2**)  Supplementary Table S2
Genes (349): JRK USP22 PDLIM7 HSPA4 PSD TRIM10 GORAB CASP8 CNOT8 RCOR2 CXCL9 COL9A1 LGMN GDF5 PIGB TP53RK BANF2 MFN2 AP1M1 HCFC1 OVOL2 IL4 PDILT ADARB1 SHANK2 SLC16A7 SPTLC1 PRPSAP2 NRL SNAP91 BNIPL CPLANE2 KLHL9 SLC17A2 BACE2 PCDHA9 PATZ1 ANGPT4 EFNB3 ACMSD SHC3 PML ALDH4A1 ZC3H7A TLR9 MUSK SHROOM3 RASAL1 CTBP2 HDAC4 RIPPLY2 RIN1 MRM3 TOR3A PTOV1 TP73 IFI30 PIK3C2B LRRC40 IL32 SYNGAP1 POLG B3GAT3 PRRG2 GRM3 ADAMTS13 BPIFA1 IDO1 ANKRD30A UBXN7 TFF2 AR LRP4 SRGN ORMDL1 CBY2 PPCS EHMT2 SH2D5 MAP4K4 AIPL1 LRRN4 PSG2 GPX2 AGPAT1 CNNM3 ADAT1 LRRC7 KLC3 DNAH11 C10orf88 DIP2C PPP1CA APOA2 GLUL SNAP23 SNAPC5 SLCO1A2 CCL22 CDA TRMT9B H4C2 GRB10 ZNF354A KIF11 CFB ZFYVE21 NEK9 CARMIL2 KDM2A U2AF1 KCNA1 H6PD UBA7 FIBCD1 PEX2 PCSK5 TRPM8 SLC39A13 SHOX DNHD1 NMI RCE1 LGALS4 PRKAB2 RAD17 HMGN5 EIF4G1 DEFA6 NRG1 TCF3 TNFSF8 MCAM PDCD1 ALPP KEL CRHR2 PCDHGA3 CNPPD1 SPDEF NSL1 NCOR2 NUFIP2 FABP1 TPM4 RAET1E TLR1 COX6A2 ISLR2 METTL18 MTMR8 CANX TRIM23 NEUROD4 GHRH LENEP GNB1L CHCT1 PURG SLC22A11 RAB17 SCGB1A1 POLR3D TEAD1 GNS SPIB MAPK14 RTEL1 H2BC14 FUT2 TRAPPC11 EIF4E2 HADHA HTR7 SLC22A1 ITFG2 MBD4 WDR13 OR8B8 IFRD2 FAM186B FCHSD2 RAI1 KIF20B LRTM2 EPO MR1 MTNR1A CHST4 NPTXR GABPB1 GEMIN7 GPBAR1 SCP2D1 ESPN TGM6 PI4KA PPP4R4 C4orf17 ZNF180 RTL9 CNTFR CCDC8 TNKS RAG1 UQCC2 YIPF6 BMP2K NGDN DNAJB5 CCR1 ZNF439 ABCD1 ZFAT ARHGAP30 SDC4 HTR2C ZNF821 NUP214 KCNE1 NXPH1 VWA5B2 PYY VCAM1 TTI2 KRT13 SHH ETV7 PRDX1 CCDC22 PYCR1 CUZD1 MB HNF4A TCF4 GUCA1B F13B SVOP NFATC3 METTL3 MYF6 RAB14 DYNC1LI1 HMGCS1 NFASC PRR13 TMED3 TRIM48 MEF2B DDX19A SLC35B1 LSM8 KDM3B CD276 CCNT2 KLF1 ORC6 CACNA1I BRD1 TRMT1 MUC1 UBE2A SCAF8 SYNJ2 CCKAR KDELR3 VASN DYNC2I2 SRSF9 MMP21 FZD9 SYTL4 TGFBRAP1 DR1 ARFIP2 THOC2 FNDC3B FGFBP1 TAS2R4 CCDC78 NOLC1 OTUD5 SPN PRKDC GNMT KLK3 ZNF485 LIM2 UNC13D CEP250 GJD3 HDGFL3 MAGEC2 GSDMD ZBTB14 BRS3 TOP1 RAC2 IL17RE U2AF2 CHRNA2 ACTN2 ERMN P2RX2 TMEM130 IL16 RHBDF2 CEP76 TSC22D1 DEFB119 ENTPD3 TAF6L RAB40AL FOLR3 LAMB1 SMYD1 CAMK2B AGER KCNA10 SH3GLB2 SAP30 MLXIP TSPAN4 TNNI1 ITPK1 CUL5 CNOT6 ITGB7 GIPC1 WNT8B TSPAN7 TFAM NOG PLA2G2D GPD2 KLK14 TSR3 SMYD2 BCL7B ALDH18A1 DNAJB12 DET1 PGGHG WDR62 PIP4P1 HNRNPH3 DIP2B ZBP1 APBA3

Column: 41419_2023_5788_MOESM3_ESM.txt--Unnamed_352
Caption: on five independent GBM expression datasets for all the human TFs [33] (Supplementary Table **S2**)  Supplementary Table S2
Genes (358): AP4M1 NAB1 PLEKHH1 APOC3 SAAL1 LGALS1 APOF IL22 CYP27A1 G2E3 HNRNPU ACAP1 ORAI2 SEZ6 POLR2A HBS1L FASN ZNF461 TOM1L2 KLK8 ZDHHC22 PISD FOXB1 MROH2B CST11 PHF14 RBPJL PEA15 ECHDC3 TNK1 PRMT8 LRRC49 AKAP6 ZFAT CRAT GFRA3 RBBP4 SERPINA7 PCLAF RUNDC3A PDE1B GIGYF2 DEFB124 GRM5 ZDHHC14 MOGAT2 KRT16 NEK3 PLAU GAPVD1 SOWAHC ADAM15 KCNA10 INSL3 EXTL3 EML2 CLN3 EDDM3A GABRA6 ARAP1 PDE4A GFUS ITGA7 SCAMP1 LINS1 TMEM87A GPR15LG ZNF200 MS4A6A TRIM8 FAT2 MED17 NUMBL PCDHGA9 SLC34A3 CEP135 B4GALT2 IRGC CTBP2 CNR2 MAST1 SOAT2 LARGE2 SLC30A4 PRM1 IGLON5 XPNPEP2 ABO CAMK2D PRKACA CSTF2T DHX34 ILRUN TUBG2 UGT1A6 ADRA1B NEUROD4 LBP ATF6B AQP7 TBC1D22A KCNC2 TRIML2 RBP5 RNF151 FUT6 SMARCA4 DIAPH2 H4C4 SAG KHK DDC MED14 S1PR5 ZNF500 GARIN3 SPN VGLL1 ASCC2 HYAL1 ART5 ALDOB POLR2E HECTD3 TRIM31 ACY1 P2RX1 VPREB3 SLC30A5 CSF3 PLAC8L1 BEST2 LAMTOR1 MCF2 GSDMD BUB1B KRT8 PIWIL2 DEGS1 BCL2 VPS36 C3AR1 ENTREP1 DLGAP2 LAMB1 COX6B2 KRR1 RANBP1 HTR4 CRB3 CBFB PROP1 SNAP91 HS3ST4 NKD1 MEPCE CARD10 SLC2A8 SNAPC4 PARM1 FRMD1 CCDC77 UBA52 SERPINE1 F5 SFRP5 REEP5 APLN FUZ PYY B3GNT4 KIR2DS5 USP33 FNDC3A HRH3 IL12RB1 KNL1 NAPA OR2F1 GLT8D2 LLGL1 MAGEE1 IGSF5 WASF1 PRSS3 MAP3K3 MXRA8 KCTD2 TEP1 PLEKHG6 POLR2B RNF20 ADAP2 PSMF1 DEFB125 ZAN DNAJC2 PIN1 DOK2 SHANK2 NFATC2 EMC1 RBM15 CDKN1C B3GNT5 OXCT2 WDR26 ZSCAN26 SLURP1 AVPR1B CCL18 ZSWIM9 FZD4 SERPINC1 FGB CCDC15 CA1 GSPT2 KIDINS220 TP53BP1 EIF3J GBA3 DNTT SPMAP2 KLK11 MIB1 TRAM1 CD177 DCK PTPRH SPTBN4 HIC2 RTL8C MXRA5 ZMYM6 CSF1 TNP2 LONP1 FOSL1 ROBO2 ZBED5 CDKN2B CIB4 CDKL2 KCNN1 ONECUT1 RETREG2 STAB1 SLC34A1 PAFAH1B1 TCL1A RUFY2 DHFR NECTIN1 CWF19L1 GTF3C2 CDK17 MAP3K10 WIZ KIF17 KMO CPNE7 FAM111B ACTN3 TTC4 RPS7 ZNF253 UBE2D3 LDLRAD4 GLYAT GPR63 CREBBP TMEM250 GNRH2 ZNF24 MDGA2 GALNT10 UBE2L6 GARIN4 H3C11 POGK KANK2 CALCA ZNF598 FAM194C MAGOHB TMCO2 NFIX SYCP1 KIAA1586 B2M EBAG9 CCDC13 EPO CCNB2 R3HDM4 COX10 PDLIM4 COL7A1 MIP NAB2 COL14A1 PRKAR2B TRA SOX8 DISP3 LIPE SLC35B4 DLG4 CD22 HIP1R LOXL4 ZNF85 RAB11FIP2 FPR1 GNB2 TLR2 MELTF SMG5 PPP1R26 PRSS55 PGAP6 MSX1 PPIG PPP1R14D CYBRD1 RBM26 HS3ST1 KCNJ3 AQP3 C8A SSPN CTPS2 YIPF6 PIK3R1 KLHL23 LMO7 PARVB PLOD3 CARTPT UNC13C PSG5 NR2F1 GAS7 TPP1 TMEM92 FAM133A MYORG GPR65 GPRC5D SMTNL1 MCHR2 LYPD4 PRSS50 ST8SIA4 MAPK13 SART1 AFDN

Column: 41419_2023_5788_MOESM3_ESM.txt--Unnamed_353
Caption: on five independent GBM expression datasets for all the human TFs [33] (Supplementary Table **S2**)  Supplementary Table S2
Genes (352): SLF2 FUT1 RELN USP37 MUCL3 WDR1 FCHSD1 AGRN GABRQ SUSD1 IGL HMGN4 CCDC47 ABCC10 GH1 GUK1 TCAP MIP OPRK1 PTK2 GUCA2B RPLP0 PSG9 OSBP2 P2RX2 VPS39 NR0B1 TRMU ZNF227 IRS2 NFRKB SRPX2 UPB1 ZNF160 CDHR2 L1CAM KCNK16 ZMYM4 SCGB1A1 CRYGD HHEX RDH16 NCF4 PACS1 NUDT15 ANKRD13B UNC79 BRWD3 ZFP2 SKIC3 SPRY4 KCNC4 IL17C PITX3 SLC6A8 FOXC2 STK17B NFKBIB GTF3C2 RAB5B RCC1L DEDD2 EPHA5 TBPL1 FTO RPS6KA1 SORBS1 CALML5 PNLIPRP1 KCTD3 AIMP1 CD7 ANAPC2 LUM ATXN2L UBE2V2 DCLRE1B NMUR2 GLP1R TNNI2 SOX12 PRPSAP2 ZNF75D RAB1B TSPAN6 RGSL1 H4C2 ZNF695 PDE6C NF2 B3GNT8 SCARF2 NEFM DOK3 SOHLH1 CNTFR EBI3 SLC25A27 DHX29 DEPDC1 GRPEL1 TMPRSS13 IVD CDC42 BRD3 PPM1D SNRPD3 INTS3 ATP6V1B1 ATP6V1G2 PTPRS TLR6 GRIK3 AQP7 UQCRFS1 TPR SLAMF8 MAS1 ZBTB39 KLC4 SOCS3 AOX1 MTFR1 MLLT10 PODNL1 GNB1L FGG IRF1 ATP2A3 DYNC2I2 ASRGL1 OXCT2 COL19A1 DPT ATP6V1C2 KNTC1 ASIC2 UBE2D1 ESRRB NECTIN4 PPCS TRH HDAC6 TMEM259 SQSTM1 CPSF4 TNIP2 IL12RB1 IQCF3 TOM1L2 TBC1D31 ZNF606 HNMT KRT31 CCHCR1 SERPINA2 TAS2R5 POMK EID1 FZD10 ACSF2 CHMP1B ADH4 TNFAIP3 SET PGRMC2 CABP2 PRTFDC1 GPR137 R3HDML OLFML2B HS3ST5 NOS1 HNRNPD CROCC IQSEC2 TCIRG1 PPM1E IGFALS CEP104 RAB27B COL18A1 MAU2 ZNF771 HIVEP1 CACNG6 ZP4 ZNF407 CCDC38 UBE2G2 NGB PPIL6 NEUROD4 BDKRB1 JPH3 TNFAIP8 ANXA4 ASB11 CCR1 WDR45B GGA1 IQSEC1 ATP6V1F ATAD2B AASDHPPT CTRB2 CCNK UMPS GJD4 GOLGB1 ZNF214 KCNH1 C1orf115 RRAS RGS7 FZD9 RICTOR CALR BLTP1 HAVCR2 EMILIN2 SNCG METTL25B RHOT1 AQP3 ZNF646 CCDC3 SERPINB4 SCLY FGF23 SYN2 INSL3 GOSR1 FAM20A MPZL1 CEACAM1 HYAL4 CRTAM OLIG2 C11orf42 KRT24 DPEP1 SLC2A9 QKI CRYGA PLEKHB2 RBM43 KMT5C EXTL1 ZSWIM6 FBXW5 KIF17 COL6A1 NSD3 THAP12 TAF11 COMMD3 ITGA3 KREMEN2 NUP62 TMED5 RAB3IL1 AKAP1 EBF4 PTGIR NECTIN1 GP9 PYGO2 SCN3B KIAA1586 FHIP2A PTGIS FAT2 EXO1 MN1 RAP2A TTC4 CSF3R NOBOX PLXNB1 SERBP1 RPS6KA5 B4GALT4 PEX10 GDA CCN5 CASQ2 EIF2B5 PHYH KBTBD4 FAM131B SNRPD1 TEC H4C7 FASTKD4 ETHE1 JPH2 TSPAN1 IKBKB RBM10 RCVRN TRIM48 SSTR3 IDUA MGAT3 ADRA2C MSL1 AGBL2 ITGA5 NADK TENT5C CYP1A2 PRL UBE2D3 RAP1A TBX18 HIPK4 SPIRE1 FOXO3 ACTR3 GRM7 CYP2E1 MAGEH1 SLC13A3 GPN1 ADM2 CIB3 AIRIM CD19 ZNF41 PRRC2A DLL1 TSTD2 KLK13 FBXL18 TSEN2 HID1 SMTNL1 EHD1 SMCO3 CLDN9 N4BP2L2 CDC20B ZBTB7B GNPAT BNIP1 BTRC TOB2 SLC7A11 TUBB2A MAP2K6 ZFYVE28

Column: 41419_2023_5788_MOESM3_ESM.txt--Unnamed_354
Caption: on five independent GBM expression datasets for all the human TFs [33] (Supplementary Table **S2**)  Supplementary Table S2
Genes (347): CD40 FOXE1 SPAST PI4K2A KRT19 GH2 ADM2 CWC22 KLF1 LGMN TRPM6 SPATA31H1 SF3B4 LRTM1 SPATS1 TNFRSF1A PEX5 GRAP2 HCRTR1 REXO2 EXOC3L4 MAP2K3 ZC3H8 DOCK5 TMEM161A THOC2 TMEM234 INSM2 PPP2R5E ALDH1A2 UPF3B BRIX1 BAZ2A THPO DLX4 RASA3 ITGB1 MYO15A P2RX5 DNAJC12 MPZL1 ZBTB5 PLD1 GSTK1 TRAPPC12 XPNPEP2 FAM53C WNT1 ATMIN KCNJ3 SPTB SARDH DCST2 FNBP1L CCDC93 NCOA3 KLF3 PDE4A RHO TMEM250 DBH LINGO2 NONO FSTL4 HAPLN4 MATK PCLAF UBL4A KLK2 EPN3 B4GALT6 AFF3 COL12A1 ATPAF2 DERA TCF7 GNAT1 SYAP1 SLC16A3 PPP1R12C DLGAP4 PLXDC2 MAPK11 RHEX ZNF286A FGFBP1 PIGQ CASP3 UGDH MND1 SPMAP1 DENND5A VPS26A CCAR2 SMAD5 MATN4 ICOSLG LDLR VIL1 FPGT PPIE FABP6 SPP2 DNAJC7 C1QL1 ADIPOQ HIPK3 GMDS SBNO2 RABL6 PLD2 RAB40C ZNF416 PIK3IP1 CSF1 CBX3 PRIM1 CASKIN1 GPR107 ROPN1 ARF3 CYTH3 HRH1 DNAJC22 PDPK1 ARID1A RTP3 MYO1G THOC5 ST3GAL5 SPATA16 MYL11 VPS37A WDR24 TBATA PDLIM4 MEPCE IDO1 KBTBD6 ZNF593 TET3 SPDEF IFNA7 TM9SF4 AKIRIN2 DZIP1 CSF2 GIPC1 CLDN3 PDZD7 CTPS2 PCSK6 ABTB1 CEP83 IFNB1 MYO3B PLOD3 ZSWIM9 H4C13 FCAR IL27 PRSS58 MEIS3 KIF23 LIN9 FERD3L C5orf15 LY9 POU2F1 FTSJ3 UTP14A FOXN4 DEFA5 CASP10 GLP1R ZDHHC8 FUT1 PICALM UBE3D PDZD4 CENPM ZNF117 MLANA PSG11 ATCAY OR52A1 MAPK8IP2 C2orf72 BCLAF1 LIMS1 RALGPS1 PMS1 RAD23A PNPLA2 SYNGR2 G6PC2 PLK5 GZMM FAIM2 PFKFB1 RHOBTB3 PRPH2 PLIN5 SSTR5 VIM GRIN1 SGSH BSND PIGR EPO DPF2 AGPAT3 TCF7L2 PLEKHA6 CAMP MED28 PPARD RRP9 FOXM1 SMARCE1 GPATCH4 PSMD6 IL4 BCL7B TONSL CAMSAP1 UBA3 INTS15 OR10C1 ATP8B4 GABRR2 ZNF221 PRKCG RPS6KA5 RSBN1 ZNF614 PTPN2 SCUBE3 GJD4 SSTR4 PSMD8 SRSF1 SLC34A3 ARHGAP45 RHAG CREBZF FUT7 NOTUM CD14 SDC2 KCNC3 NAB1 UNC119B HSF2 IGFL2 KCNIP4 IFNAR2 TUBA8 LTBP4 LMNA CCR4 NEFH RARG CD22 KCNH4 MICAL2 STX12 USP21 SLC25A4 HCN2 NEXN H4C7 TTK RAD54B NEUROD4 MYOF ZNF831 GPER1 PDCD6 KCNK5 GSDMD OVOL2 AAK1 UCP2 HGS LTA E2F2 POLR2A ALMS1 KRAS SLC39A3 MMP28 DROSHA PAAF1 NTHL1 MANSC1 IL17B ATP6V0A1 KRT2 GALC SMARCA5 SEMA4G KRT3 ZKSCAN2 DIPK1A PPM1A IZUMO2 AP3S2 NOL9 IL17F SLC16A1 PHF20 ZXDB CYTH2 CABP4 KIF1A RFC5 STIL SORBS1 SLC22A8 CTLA4 TGFB1 KLHL35 CD200 GFI1 PLP2 KDM4B CHD5 IKBKB FUT3 CNFN RUNX3 ASPG RCOR3 SPSB3 L3MBTL1 B3GNT4 LYZL4 CCDC60 UBE2I TRPC7 PSMG2 SSBP4 SERPINB7 HOXB9 TRPM4 TNS4

Column: 41419_2023_5788_MOESM3_ESM.txt--Unnamed_355
Caption: on five independent GBM expression datasets for all the human TFs [33] (Supplementary Table **S2**)  Supplementary Table S2
Genes (354): CLDN7 CCDC7 SOST KCNJ9 TEX38 CRBN TRIM47 HNRNPA1 CEP57 LUZP2 POGK KRTAP4-5 PCDHA10 NDUFA12 PLEKHA1 ARHGEF2 KCNJ5 ITPRIP FASTK PAIP1 SZRD1 IL19 SEMA6C UBXN10 CLMN DNAJB14 EFEMP2 OTC EPG5 GDF5 PRSS54 OR3A3 CA1 RNASE7 ARMCX4 ZKSCAN3 GAS2L2 TPSG1 ABI3BP B3GNT4 PSD CARNS1 KRT12 ABCB8 SMTNL1 KLRD1 PUM2 MGAT1 PRDM16 PRAP1 RPL27A ADAMTS1 NMUR1 CCIN HOOK1 PTPN6 NUP107 RSBN1 PLA2G10 SENP7 SNAP23 TSPO2 LRRC36 PEX10 LPAR6 ALCAM THRSP PGLYRP4 WSCD2 NF1 TAFA1 UPP1 GGCX IFT56 BCL2L15 IKZF4 C11orf86 DCBLD2 ESPN ACTRT2 SLC25A27 CLIC5 SNRNP40 PPP6R3 ADISSP CCDC17 DHPS AP2A2 WDR26 MCPH1 RNASE4 ARSA DLX6 COPS8 ZNF691 PNOC GTPBP8 OMP NFKBID SCN2A ICOSLG NXPE3 ZNF706 CLASP2 STOX2 MUSK MB PBOV1 RNF183 STAP2 SIX3 FASTKD4 BIRC7 SOWAHC CDIN1 PVALB FLRT1 PDE4DIP BCL10 PDCD1 GARIN6 HNRNPDL RPAP2 ZNF445 TAF11 PTCD3 SMTN TRIB3 CHID1 AP5S1 NACC1 RBM12B CHKB CFAP20 MALSU1 LYPD4 KHK SNAPC3 MCRIP2 ZNF462 HMG20B DNAJB12 RPP25 SERPINB10 TRPV4 LRRN4CL NAP1L3 DCTN4 PLSCR1 PRPF4 PCDHGA9 EPM2A INSYN1 SHC1 TRMT1 IRGQ MALL TEX10 IL5RA PEAK1 NPPB RBMS2 ITGA3 CACNG4 BLOC1S4 BLMH NETO2 CDKN1A F2RL1 U2AF1 KRT20 GIP IFNA10 ZFPL1 DNAAF8 CBS RFPL1 PLAAT2 AURKB INSL3 CDK20 ANKFY1 GPR137 POGLUT2 NFATC2IP NCR2 NYX ZCWPW1 PRDM15 GSTA4 PSMG1 LCP2 CFAP410 PROM1 CLIC3 MTFR1 CRISPLD2 PAPPA2 PPP4C IGFN1 GABBR2 PSMB8 DBH RIN3 CACNG5 C3orf22 SCYL3 TUB SMARCA4 AKAP14 SQOR ATP4B RGS9BP ALKBH5 MPZL1 WNT4 YPEL3 FAM234B GAGE1 GRIN2D MVB12A DPP7 PLG FLII GKAP1 POU6F2 RUBCN PDE4C TP53I13 DNASE1L2 SPOPL ARID1A BPHL FASN CD151 TGM3 DTX4 CTAG2 HEBP2 CCNB2 C6orf15 ASPM SLC16A8 TTC22 TRABD ALDH3B2 CUBN LAG3 GALT RGR SKA2 C6orf141 KMT2A C2CD4C PCDH11Y MAPK8IP3 MED16 WDR47 COL4A3 TSHB TRIM10 DNAAF1 FZD6 CD244 DLGAP5 SLC75A1 VWA7 YIPF5 SPTBN2 OR10H3 TNFRSF1B IMP4 ITGAM VCP LLGL1 AP3D1 B4GALT4 EDA2R ERBB2 DNASE1 PRM1 BCAP31 CSDE1 KLK5 RARG PHC3 CPA5 CRYGC SLC52A1 CD163 DUOXA2 ZC3H13 DCST1 MLNR ASB15 AP4M1 TPGS1 ADTRP YIPF4 PARD6G TAGLN3 OBP2A EXOC2 IQCE B4GALNT3 AGBL2 SYNPO2L ANAPC5 TMEM263 UBE3A AGPAT3 ARHGAP9 CER1 ASPN MAP3K14 CAPZB NELL1 MUC5AC FASLG C2CD4B PRMT8 CYP21A2 GIMAP2 NMUR2 RBMXL2 TSR1 CD200R1 WRN HMX1 XDH DCAF1 TNFRSF10D DLAT CPB1 ZBTB18 SGPL1 TAGLN2 P2RX6 TNNI3 RHOH WNT2B FUT7 GPC3 PSEN1 ALPL SCAF8 BCL3 KLK10 OLA1 SOX11 TCF7L2 RBCK1 ZNF717 TAGAP

Column: 41419_2023_5788_MOESM3_ESM.txt--Unnamed_356
Caption: on five independent GBM expression datasets for all the human TFs [33] (Supplementary Table **S2**)  Supplementary Table S2
Genes (332): TBC1D1 THEMIS2 MRNIP MRC2 ETV5 ZNF324B CORIN TCL1A MDFI PON1 SURF4 ADA PELI1 CDH23 UBE2D3 IL22 RSL24D1 MFSD1 HSF2 APOH NPL NOVA1 ZNF614 TMEM63C KRT32 OLFML2B KCNIP4 HNF4G ESR1 NKRF RPAIN BFSP1 ZDHHC19 ZNF12 GTF3C2 UPK1A CEACAM1 KLK7 PIGV OSMR CYTH3 PPIP5K2 FBXO17 GJA9 GLYR1 FASTKD4 KRT31 FGF8 MAT1A IL6ST LYLDT1 ST18 NECTIN1 TULP2 ZBTB12 NRTN LRRC32 DSCC1 P2RX6 NFIC CDC23 APOF SYT15 SRSF7 NUP214 TMEM132A AMMECR1L ARHGAP11A LYSMD3 SLC6A7 PTBP3 THAP3 KCNJ1 DRP2 PSMB10 PTCH2 C1R POU6F1 CACNG6 HTR4 EPB41 LTK SLC35B2 KIFAP3 SULT2A1 ANGEL2 PCDHGA1 ATP5MK KATNAL2 GALNT8 RAI1 DLEC1 CPA2 RHBG ZNF276 CLDN9 GNB5 RASAL3 PRR14L CASP4 NMT1 CALCOCO1 ATP2A2 SULT1C4 VDR SORBS3 RAD1 TTR RHO HMGXB3 OR11A1 PITX3 PBOV1 TMPRSS4 HOXD12 CDK5R1 CARMIL3 NIBAN3 PDXP DNPEP RALGPS1 PRSS12 RNASET2 CCNT2 P2RY4 RHOXF1 FSHR TELO2 MRTFA ATOSB XPO5 TIMM50 PLXNA3 MMP11 CHMP1B CACNB1 SCPEP1 LRRC71 KLHL35 LIN7C NTN3 AHI1 VPS26C B3GALT5 KLHL20 MPIG6B TEAD2 TLX2 CPEB4 POLR2A TMEM125 FGA KLRD1 SPHK2 CELSR1 AFAP1 TAS2R14 DUSP23 WDR77 ODF1 FNBP1L FAT2 ITFG2 MOGS CAPZA1 BRAP DRC9 LMAN1L DNASE1L2 HNRNPU SP140L SPATA2 HS6ST1 FGF6 CYBRD1 STUM PNPLA7 CANX TAPT1 F12 PUM1 ZNF146 MUC15 FEZF2 REXO2 ATG12 HEATR6 PTPN7 PTGR3 CLEC5A VPS13C RGR GAPVD1 CAV1 CNTFR MAN1B1 ATP6AP1 KHK CCL2 ADAM33 KAT8 SPAG16 RGS12 YIF1B CRKL SEC61A2 MYCT1 RAB3D UNC5A KCNJ11 ASF1A JSRP1 GDF11 ZNF232 KISS1 TAGLN2 CD86 RNF103 CELF4 CENPA GPR21 NOX1 FES TDRKH CALHM1 CYP2A6 SNX17 SIGLEC10 ZNF37A DLGAP2 KCNK15 SOX6 GALNT14 GEMIN7 SFT2D2 ZBTB33 MID2 MYH8 DSE SLC26A1 FBN3 SURF2 VAMP2 TTLL10 UROD SLC52A3 GNAT1 FXYD2 MOGAT2 MINPP1 ADAM2 XPO1 FNDC9 SLAMF7 PGR DPP9 SEMA4A CASP1 LIG4 KLK11 ZNF445 COL6A1 SCARB2 STARD5 TRHDE HPS1 KDM2B AVPR1A SPPL2C KCNQ3 NDUFAF7 CDC42BPB ZNF215 USP43 NAGS HOXA6 OXR1 WNT6 COL25A1 CRYGB ASPH NREP KLHL25 DNAJC24 HELZ2 SLC31A2 CEACAM19 CH25H SEH1L USP22 AADAC FUT6 CLDN19 FCER2 ZNF771 PI16 HDAC2 LRRC15 CYTH1 GRPR ARPC2 MAD2L1BP LSS CTPS2 NCR2 DENND5B CXXC4 DMBT1 TSSK6 NOTCH2 PDE6A MAPK8IP3 FXYD7 CD40 GATA5 RBMXL2 SH3GLB1 CHD9 ARHGEF1 DEPDC1B NINJ2 KLHL1 WTAP RAP2A MCC PRDM1 DCAF1 FGF5 CCL25 RNF186 SACK1C NGB
